Paper: PMC7954855 (part 2 of 2)
Source: Rummagene, which extracts columns of genes from supplementary tables. Genes are given as human symbols even where the study used another organism, and not in the table's order.

Column: 41467_2021_21859_MOESM7_ESM.xlsx-Phosphoproteomics_STA-NB-10-Gene_names
Caption: STA-NB-6 versus non-responsive STA-NB-10 NB cells in a time-resolved manner. In total we identified 6**3**  Supplementary Data 3
Genes (1757): BACC1 TNIK RSBN1L RPLP1 GTF3C6 CENPF PDZD8 STRN SENP6 RMDN3 PTMS UPF3B SART1 PCBP1 XRN2 SEC62 KIF26B BOD1L1 ATXN7L3B DDX55 SARM1 FOXP4 GORASP2 ZEB1 SLC38A2 PA2G4 CSTF2T DLG1 DCAF5 TH DAXX ZNF609 ABRAXAS2 KDM2A TMEM169 SCAF4 PRR12 ZC3H15 NELFE TASOR ZNF830 CLNS1A VCAN PRR14L HMGN1 USP42 NSD2 ANTXR1 THOC2 PABIR2 NOP56 BRF1 STRN3 THUMPD1 TMSB4X ARMC10 TMF1 IGF2R CTPS1 HCFC1 SLC6A15 HASPIN CCNH NBAS ZBTB21 ZNF106 MAPK8 AAK1 SRC ZRANB3 CTTNBP2NL COIL BRSK2 BCLAF1 ISL1 VIRMA PTPRR ERCC6 WWOX MBD1 LATS1 PKP4 CHD8 PHF12 DAGLB AKT1 NET1 ZNF521 SPAG9 NELFA HERC2 NOS1AP PARP1 NF1 KLF12 KANSL2 RIMS2 KLC4 BCL2L13 PAK1 NOL8 CRK ZYX CENPC EBAG9 ZNRF2 ATP11A PNISR CLK4 DBNL STIP1 EAPP UBN1 CTU2 CCDC97 PTMA MARCKS DYNC1LI1 CADM4 KLC2 CHGA ASAP1 ECT2 KTN1 MPHOSPH10 CRTC3 NCOR2 KIAA1143 PDE4B PHC1 FAM219A HIRIP3 DNAJC2 MED1 CTTN CHMP3 ELAVL1 RNF20 SYT4 RAI14 ELAC2 PDCD4 SHCBP1 LIMA1 PSIP1 MARK1 ZC3H11A BOP1 ORC6 G3BP2 NDUFV3 USP16 PRPF40A ARHGDIA PPP1R12A TP53BP1 SIK3 EIF5B ATP7A PCLO PRKAR2A ARFIP1 TIAM1 MKI67 NONO CPNE7 ABCC1 SLC39A10 SRCAP TTC33 DST RCOR2 PRDM2 CAD NEDD4L SALL2 ZBTB11 SKIC2 SMARCA4 RYBP ABLIM1 ERCC5 PUM1 ARMCX3 CSNK1E MPHOSPH8 DIDO1 GINS4 EPB41L3 SRSF10 FAM171A2 ILRUN FAM171A1 NEK9 PCIF1 PTGES3 ARHGAP1 PHACTR2 RNF214 NPAT MAP3K4 GSE1 PHIP FSD1L KIAA1328 TAF15 RRP9 TEAD1 CNKSR2 TBC1D2B PCYT1A HEXIM1 HDAC4 PAK4 DCAF8 H1-4 CDK13 KHSRP DUT KDM6A DPYSL2 NAGK PHOX2A GTF2F1 USP34 KPNA2 GARRE1 JUND CCDC177 NCOA2 PAXBP1 LARP4 SRRT MBTD1 PCM1 HEATR6 MAML3 VPS13A SLC10A4 ZNF687 SETD1A VPS50 QSOX2 TMOD2 PPP1R9A DDX20 PNKP FOXM1 EIF4EBP1 SUMO1 GTF3C3 FOXO3 JPH1 VTI1A PCDH1 SPECC1L TUBGCP3 SEC22B CLTC THOC5 CHTF18 UNK POLR1A ATF7 CTR9 RALGAPA1 TFAP4 HDLBP PIAS1 HDAC2 FNBP1L FLNC FKBP3 ZNF292 ZNF395 H1-3 COPB2 GOLGB1 CLK3 RUNDC3A CADPS BRSK1 PHRF1 OTUD4 MDC1 ANKS1A USP6NL PRRC2C JAKMIP2 GPSM1 ARFGEF2 AKAP8 C2CD2L RBBP6 NACAD LRRFIP1 MTSS2 MIA3 BRD1 WDHD1 MORC2 TNRC6B KAT8 BASP1 NIPBL PDLIM4 TOR1AIP1 RBM39 UBE2Z MAP2 PKN2 ATP8A1 LYN TOP2A CHEK1 EVL JADE3 KIF13A TSLIG2 NUFIP2 ZFPM1 COG1 STAT3 ICE2 FXR1 RBM5 CFL1 RBM8A SCN9A HNRNPK CIZ1 ANKRD11 LUZP1 XRCC4 GIT1 TCOF1 SSBP3 MCM5 DMXL2 MICAL3 EFHD2 EIF3K ZNF638 MACROH2A1 SMG1 ACSS2 USP13 SYNPO2 DPF2 PDAP1 ESS2 CBX5 GPN1 EIF2A SAC3D1 INVS BNIP3L ANAPC1 SLC20A1 SAP30BP MIOS NASP KPNA3 GOLGA3 CAPZA2 SAFB2 GPKOW H1-10 FMN2 TTLL12 PHF10 ZNF532 KLF3 KIF23 FXR2 ADGRL2 ARHGAP17 PARG PIKFYVE HOXD10 DCTN1 VGF SORBS3 GCFC2 FASN MLF2 SMG9 CSNK2B DENND5A TPPP ZFC3H1 TMEM119 URI1 ZNF655 SH3PXD2A NUCKS1 RRN3 NOL4L NUMA1 HTATSF1 PRKD3 CNOT12 CASKIN2 PDCL CANX HELZ GTPBP4 CEP43 PLCG1 ZFP91 VPS13C INCENP EXOSC9 DDX41 WDR44 SYNE2 SCARF2 CCNY MYBBP1A MTA2 DLGAP4 PHF20 NAP1L4 SYMPK UNKL PRPF38B KIFC1 FOXP1 IFI16 RICTOR SSBP2 CNOT2 HNRNPH1 PIAS2 GAPVD1 SPTBN1 CSTF2 TACC2 MAST2 ANAPC4 WBP11 TFG EPC2 SYNPO RBM23 BIN1 POGZ TOM1 TNFRSF21 JPT1 PAK2 EI24 SPIN1 YBX1 SRF MED13 CD2BP2 TIMELESS TOP2B KAT7 DNMT1 SRSF6 CREBZF TK1 ELAVL4 NOP14 BCL9 SPTAN1 SASH1 PRUNE2 IWS1 SMAD5 RPS6KA3 CDC23 ATM FAM177A1 DYNC1I2 CAMSAP2 ENO2 MREG UPF1 ARHGAP32 RIC8A FUS PKN1 STMN1 GRAMD1A TLK2 BRD8 TRUB1 OSBP CENPU OGFR KCTD15 DOT1L SMARCC2 INO80B LYSMD1 NAP1L1 RIMS4 PHF3 SUN2 DNPH1 TSHZ3 CBX3 LASP1 RNF4 DOCK10 FNBP4 DDX46 TDP2 ATN1 PPP6R3 FAM169A GPATCH8 BAZ1A SCAF11 RAD23A PHC3 TMEM87B JRKL YTHDC1 NFATC2IP CHD9 DTNA AHNAK KIF13B RPS6KB2 DDX54 MPHOSPH6 RALBP1 RETREG2 HAUS6 MACIR PGRMC1 PODXL2 MPP2 PURB TACC3 PFAS FCHO2 IRF2BP1 NGDN TBC1D16 SACS PRPSAP2 DSTN CIC EXOSC7 EMSY CHLSN NCOA5 C12orf43 PAFAH1B2 POLR1F CASC3 PIP4K2B PHLDB1 HERC1 MAP3K2 HTT EDC4 EIF5 FNIP2 GTF2I SYNM CHRM2 PGM1 GAL KMT2D SNAPIN CHD4 SRPRA LARP1 RBM6 AP3B1 SAFB L3MBTL2 DEK TANC1 EIF3J VGLL4 CNN3 BAZ1B UBE2O XPC CLIP1 DDX42 RAVER1 NAV1 RASAL2 SLC7A6OS PRMT3 ZNF639 PRPF31 SRP72 WASHC2C SMC4 ZC3H7B KIF14 AKAP8L EEF1B2 NEFM GIT2 QSER1 NOC2L ARAP3 RELCH SNRNP70 PSEN1 C1orf52 USP37 PID1 AMPH RALGAPA2 ATAD2B LEMD3 EIF4EBP2 UBR1 CDC27 WDR7 AAGAB ATXN2 CRMP1 PPP4R2 WRN SORT1 UTP3 LIPE SSR1 DENR SETD2 EFTUD2 HIRA PRPF6 CDK11B CAAP1 USO1 ADNP TMEM184B PPFIA1 CPSF7 SCRT1 MELK CCDC82 SDAD1 XRCC6 PABIR1 SLC4A1AP SLC38A12 GPATCH2 CBARP HDGFL2 TRIO TRAFD1 ADGRL3 STARD3 H1-5 NUP153 SETX DOP1A ASF1B CPSF2 PSMD2 CLCN5 DNAJC5 CDCA5 BLTP1 MTA1 HNRNPA2B1 FUNDC1 HARS2 TTBK1 HDAC5 SYN3 MCM7 CDKL5 FARP1 ETV6 SAMD14 ZHX1 STARD3NL NCBP3 FTH1 CCDC43 FAM53B ENAH HABP4 EP400 BCR CEP192 U2SURP AMMECR1L PACSIN3 BSG NIFK BABAM1 MAML1 DPYSL3 MCRIP1 CACNA1B DCLK1 TRIM25 RBM19 UBE4A PLEC SEMA4C XRCC1 TTC28 STK10 SUZ12 WAC GRK5 NSRP1 RAD21 SIX3 ZKSCAN8 ARHGAP11A SP4 MYCBP2 NDEL1 ARHGEF7 USP8 EIF3G NAA15 KANSL1 CCM2 PHKB APC KMT2A PTPN13 ENTR1 TTF1 NUP205 POU2F1 MCM6 EMD ATP2A2 RAF1 MAP7D1 EIF4B PAPOLA FBXW9 L1CAM STRN4 USP5 SLC7A14 GBF1 MIEF1 LAMTOR1 PI4K2A POP1 FAM133B MPZL1 RGS12 TMEM87A AFF4 FMNL3 SENP3 ROCK1 NR2C2 KIT G3BP1 JUN RUNX1T1 MON1B PRCC DLGAP5 CDS2 PAK5 IRF2BP2 DDX47 CDR2L FBXO38 SYNRG HMGCR PRPF38A MICAL1 ATAT1 EIF3B ZRANB2 TOPBP1 RNH1 POLD3 NYAP2 DCK FMNL2 ASH2L POLR1G CAMKK2 SLTM SNW1 PCBP4 MAPK7 NCBP1 GAP43 MLLT1 PABPN1 NPM3 MAP1B APPL1 FAM117B GINS2 ZNF768 JMJD1C XPO4 MEAF6 CDH6 SNAPC4 MTCL2 MTX3 USP10 C2CD2 RAI1 CNNM4 SRRM2 PAXX BRWD3 SP3 BCAS3 TBX3 HSPBP1 MLLT10 PWWP2A GFPT1 KIF4A PRPF40B NSUN2 ADD3 YY1 DKC1 MIER1 SRRM1 ZMYND8 WASF1 SCN3A ABCF1 C11orf96 GAB2 PTPN2 CHAF1A ICE1 KIF18B TRA2A PWP2 MATR3 PRKAA1 SAP30L NACA TGIF2 RBM10 CCNYL1 PEA15 FUBP1 DCP1A TSC2 ZSCAN18 RSRC2 SERINC1 SAMHD1 CDC26 GPATCH1 ARHGAP21 ST13 BCKDHA THRAP3 BCL11A CTPS2 RABGGTB DAB2IP NDRG3 STK4 WIZ SOWAHC RFC1 RBM14 NCOA3 PROX1 PHOX2B NUP62 CCDC6 SLC35F6 GEMIN8 XPO6 LRRFIP2 RADIL GPALPP1 CCDC86 PBX2 ZMYM2 YWHAZ TMCC1 SYTL4 CLVS2 MTMR2 OSBP2 SBNO1 KHDC4 CCDC88A CTNNA2 NEK1 ADGRB3 PAG1 WDR33 HMGCS1 PXN ZNF358 STAG2 OSBPL11 CRTC1 RFX7 SIPA1L1 TFDP1 MVD BRWD1 MAP7D2 MAP1S NFXL1 GPR155 LIN54 NKX6-1 PNN GATAD2B MYC DENND4C RIMS3 ATAD5 DCHS1 FERMT2 EHMT2 NPM1 TFIP11 TPX2 ZC3H13 ZNF462 TLE4 MICALL1 PPFIA3 REXO1 POLR2A SLC26A2 TMPO TRIP12 KLC1 JAKMIP1 MGA ATAD1 CNOT4 LARP7 ZHX3 CLSPN GOLGA4 SRGAP1 CDK12 SLC39A6 PRKAR1B PRKAR2B BLOC1S3 TERF2IP SLC12A6 MAPK8IP3 RIOK2 TNS3 NUP133 CARHSP1 RRAGC AGGF1 WAPL HECA TRIM24 SAMD1 MYT1 TOMM70 RBM4 TCF3 BMP2K MAPK1 NAA10 TERF2 DLG5 RPRD2 PRKAB2 MAP4K4 MYH10 PITPNC1 UFD1 TARBP2 PGM3 PUM2 EPB41 CHRNA3 BRD9 SUPT5H EIF1AD BRD2 ARHGEF2 PPP1R9B NFU1 RTN3 SNU13 TPI1 ARHGEF17 KPNA4 ATRX EPB41L1 RAD54L2 RECQL5 TGS1 DCP1B ILKAP TRIM33 TASOR2 PRRT4 EME1 RALY LRWD1 NCAM1 REM2 ATF7IP HMBOX1 DDHD1 PAGR1 FYN ANK2 AUTS2 PLEKHO1 UBXN2B PTPN12 GTPBP1 BCCIP AGFG1 LIG1 NMD3 REPS1 IBTK SGTA PLEKHM3 AATF ARHGAP35 NCAPD2 DUSP4 TRIR CTNNB1 PATL1 SMN1 BZW2 U2AF2 VIM MSL1 TNRC6C HDAC7 LEO1 CERS4 SCAF8 NEDD1 YJU2 MYEF2 IRX5 ERBIN CTNND1 SMARCA5 CPSF4 SH3BP5L TBC1D15 ERF MSL3 CTNNA1 TRIOBP ZFHX3 CDC42EP1 CTDP1 VCL DMAP1 AP3D1 PLEKHG2 ATF2 FOXK1 MFAP1 RPS6KB1 IGSF9 DLGAP1 BAG3 F2R CALD1 LUC7L3 PARD6A PINX1 TMEM94 PHF14 PHF2 KAT5 ZFYVE19 DNLZ FTSJ3 TAF7 XPO5 RBM15B EPN2 CARMIL1 RABGAP1 SHC3 SLC39A3 WTAP MCM2 NUCLEOLIN DACT3 NUP98 CEBPZ PLCL1 RALGPS2 MAP3K7 NECTIN1 POM121C PHACTR3 WASL SON ZNF574 SYN1 TRIM2 REEP4 MAP3K13 DDX21 GATAD2A CCAR2 SF3B1 HNRNPUL1 SFSWAP UBR4 DDX1 GPATCH2L SCG3 RNF139 MTMR7 TNRC18 NUP35 ADD1 SBF2 RAD51AP1 DARS1 BEGAIN BUB1 RIPOR1 RPRD1B DTL NCOR1 EIF4ENIF1 RAD9A RANBP1 WDR3 HMGA1 PRKRA TBC1D5 ERCC6L FAM76B ANKRD26 PCF11 SCML2 FUBP3 DIS3L2 ADCY9 SMC6 IRF2BPL RPRD1A RTKN SH2D3C BPTF ZNF24 AFAP1 INPP5F RAD50 GIGYF2 UNG UTP18 ARMCX4 LMBRD1 RETREG3 SETDB1 CSNK1D FAM110B KCTD1 HDGFL3 NOLC1 UGP2 MYO18A FRMD4A SLITRK6 SNRNP200 SH3BP4 EPRS1 PGBD1 NAF1 AEBP2 ESF1 NRBP1 YWHAQ RRP12 TRPS1 ZC3HC1 CREB1 KIF11 ZNF428 KMT2B ASH1L EIF4G3 RBM12 ERCC8 GTF3C2 RAB6A RBM33 HNRNPC CCDC25 WRAP53 ACACA CHCHD3 ESCO2 PPIP5K2 H1-2 SZRD1 CRKL SF3A1 TTYH3 NUP107 PRPH MAP2K6 ARVCF BRD4 STK3 BAP1 EIF3D PFKP ZBTB1 ZC3H8 KRI1 RRP1B MAPT WDR70 UHRF1 PJA1 WNK2 PDZD4 PWP1 APC2 SLC12A4 RPTOR CTNNBL1 TKT ANLN SUPT6H ANKIB1 HDAC1 KCTD12 PUS1 RANGAP1 NUP88 CDC42EP3 AKT1S1 LRCH4 CC2D1A DCP2 SF1 ATXN7L3 SACK1D USP24 RPL22L1 ZNF316 SSBP4 HMGXB4 GAB1 DCX SNAP25 IRS2 ULK1 SMCR8 ZMYM4 ESYT2 PHF6 MLLT3 SLC4A7 SLC23A2 SURF2 TBX2 PIP4P2 L3MBTL3 HLTF BYSL ARID1A HNRNPU MARCKSL1 DNAJC1 PFKFB2 UVSSA ATL1 CHMP7 IQSEC1 ZBTB38 CUX1 EML4 KIF20A ARK2N GTF3C1 GATA3 TMX1 CLN3 PCNP FKBP15 RC3H1 MPRIP STMN3 CRAMP1 TSC1 TTC7B DOCK5 SAP130 KDM2B EEIG2 FOXK2 KIF2A TGOLN2 NBN BET1L CLINT1 ERCC6L2 DCLK2 ARHGAP39 INF2 ARID4B YJU2B CHD7 USP32 C1orf21 ATXN2L CDR2 OSBPL8 NELFB EIF3A RCOR1 PALM2AKAP2 BMPR2 MPST RRM2 PI4KB MRTFA MIS18BP1 MCM4 MCM3 PPP4R3A HJURP CTDSPL2 MAF1 SIN3A SSRP1 SCAF1 NCAPD3 EXOC1 RIMBP2 ARHGAP5 NAB2 MYCN KNOP1 PACS2 PHYHIPL MEX3A DSN1 VPS51 GPRIN1 TJP2 MAP4 RAB3GAP1 TLE3 RACGAP1 SAMD4B EZH2 TAF4 TMA16 SF3B2 ZKSCAN2 ATP11C AP3B2 ETV3 LIG3 ALS2 DNM1L CDC40 PSMD1 LMTK2 RABL6 SMARCAD1 CHERP RING1 SCFD1 ZNF318 CEP68 ASAP2 BRD3 PPAN TNIP1 MARF1 BCL7C STAG1 CAMSAP3 SENP7 HSF1 NECTIN3 ZNF654 STK24 PKM YTHDF2 VPS13B GLCCI1 USP14 NIBAN2 EAF1 LARP6 SP1 LGALSL HACD3 SIRT1 RBM12B STRIP1 RPS3 SEC16A PFDN4 GNB1 RANBP3 SUGP2 GNL1 NDRG2 ZNF608 PBRM1 PRP4K GRAMD4 KANSL3 KIDINS220 MYSM1 TJP1 SHROOM3 EIF4G2 FNIP1 ARFGAP2 SPIRE1 FNBP1 DDB2 MCRS1 MSH6 RB1 CFL2 EVI5L UBAP2L SDE2 STX1B VAT1L KLHDC4 FOXC1 PPP6R1 WDCP CYBC1 NPY DENND4A AKAP11 DHX16 ZBED6 ROCK2 TMEM230 MADD LUC7L2 RNF113A SAP30 CAMSAP1 COG3 DENND2B FIP1L1 ANKHD1 DNTTIP2 PPIG PML SUDS3 MTMR9 NKTR SPC24 CCDC9 CEP135 ARHGEF10 TFAM SNIP1 ANKRD17 VDAC2 CABIN1 ATG2B DOCK7 MARK3 C2CD5 LMNB1 WNK1 MED24 SGIP1 ZNF148 KIF26A HMG20A RCC2 HEXIM2 RABGAP1L GOLM1 SKA3 GPRASP2 LARP4B TDP1 SRSF9 MECP2 LPIN1 YEATS2 SLC2A13 ATAD2 SORBS1 PDZRN3 ZNF652 ZNF704 MGRN1 BSN HELLS NUP50 AKAP12 TMEM108 NRP2 ADGRB1 KDM3B EPN1 TRIM46 PCGF1 RBM15 SPEN NPDC1 RNF213 SH3KBP1 PARD3 SVIL KDM1A PRIM2 USP11 PLEKHA6 ATG4B KIF21A ZC3H18 ACIN1 PPHLN1 USP1 DUS3L FAM131B SIRT2 EIF2S2 GPHN MEPCE CLASP1 HSPB1 TFPT ZDHHC5 CHTOP RERE ANKLE2 PGRMC2 KDM5A ADD2 ANKRD13D AKAP13 RET TRIM28 SMARCC1 WDR75 GRK6 RSL1D1 RBM4B DYNC1LI2 ZC3H4 NOP58 HUWE1 FAM174C RIC8B GSK3B CFDP1 FEZ1 FAM193A PBK MBIP DTD1 RSF1 EPB41L5 RPS17 SMAP2 CMIP PDS5B CAMK2D JUNB WDR47 ARHGEF11 PLIN3 LIN37 ARL6IP4 NES SRSF2 FRMD6 EEF2K USP15 MASTL KIF1A SLAIN2 UCKL1 HDGF RUNDC3B CUL9 BCLAF3 PELP1 PLCB4 TGFB1I1 UBXN7 UBL7 PRKCA CASP8AP2 TBC1D10B MIDEAS CLASRP PRC1 ALKBH5 DGCR8 SEC31A GTF3C4 PTPRU GCC1 USP7 EHBP1 MAP7 CADM1 COPA MAPK8IP1 PRPSAP1 GRWD1 VDAC1 RPH3A TJAP1 AGPS OSTF1 AHDC1 NFIB PHAX SPINDOC NHSL3 RPAP3 UBR7 TOMM22 RANBP2 PDIA6 CCNL1 CDC42EP4 OXSR1 RAPH1 NCAPG DPYSL5 ELAVL2 RIF1 SCG2 RAB3GAP2 ATP2B1 CHD3 ZCRB1 NCOA7 MAX PSD3 AKAP1 LSM14A DHX57 ARHGAP12 GAK FAM234B FAM53C ZBTB44 TUT4 AKT3 SSB PGM2L1 SCAP SMG6 PRRC2B TAF12 PPP1R11 GRIPAP1 ARHGEF12 PRRC2A DISP2 INO80E CHGB PALM CDCA7L MEX3D DBN1 SNX15 PACS1 BUD13 NEMF NOTCH2 CPD GKAP1 TOP1 AFDN RAD18 SNX1 EPS15L1 CEP97 MTRES1 NBEA RCOR3 APBA1 CEP170 PRKDC POLA2 MAP1A SRPK1 CSTF3 HNRNPDL NSD3 KIAA0930 IPO5 FLNA OGA CDC5L MRE11 RRP8 CAP1 USP47 RTN4 RAPGEF1 STRAP ACBD5 MBD2 CHAMP1 AMOTL1 UTP14A FAT4 DTNBP1 SERBP1 REPIN1 BAG6 TANC2 NUSAP1 VAMP4 TPR KSR1 DHX29 AMER2 CLASP2 TOX4 RBM17 AHCTF1 KHNYN NME1 ABL2 TBC1D4 SUGT1 LIMCH1 TBC1D25
